Paper: PMC8493301
Source: Rummagene, which extracts columns of genes from supplementary tables. Genes are given as human symbols even where the study used another organism, and not in the table's order.

Column: Table_1.docx-0-ACTB
Caption: repositories. The names of the repository/repositories and accession number(s) can be found in the article/**Supplementary Material**  Click here for additional data file
Genes (24): ACTG1 ACTN1 ACTN2 ACTN3 ACTN4 AKT1 AKT2 AKT3 ARHGAP35 ARHGAP5 BAD BCAR1 BCL2 BIRC2 BIRC3 BRAF CAPN2 CAV1 CAV2 CAV3 CCND1 CCND2 CCND3 CDC42

Column: Table_1.docx-0-CHAD
Caption: repositories. The names of the repository/repositories and accession number(s) can be found in the article/**Supplementary Material**  Click here for additional data file
Genes (24): COL11A1 COL11A2 COL1A1 COL1A2 COL2A1 COL3A1 COL4A1 COL4A2 COL4A4 COL4A6 COL5A1 COL5A2 COL5A3 COL6A1 COL6A2 COL6A3 COL6A6 COMP CRK CRKL CTNNB1 DIAPH1 DOCK1 EGF

Column: Table_1.docx-0-EGFR
Caption: repositories. The names of the repository/repositories and accession number(s) can be found in the article/**Supplementary Material**  Click here for additional data file
Genes (24): ELK1 ERBB2 FLNA FLNB FLNC FLT1 FLT4 FN1 FYN GRB2 GSK3B HGF HRAS IBSP IGF1 IGF1R ILK ITGA1 ITGA10 ITGA11 ITGA2 ITGA2B ITGA3 ITGA4

Column: Table_1.docx-0-ITGA5
Caption: repositories. The names of the repository/repositories and accession number(s) can be found in the article/**Supplementary Material**  Click here for additional data file
Genes (24): ITGA6 ITGA7 ITGA8 ITGA9 ITGAV ITGB1 ITGB3 ITGB4 ITGB5 ITGB6 ITGB7 ITGB8 JUN KDR LAMA1 LAMA2 LAMA3 LAMA4 LAMA5 LAMB1 LAMB2 LAMB3 LAMB4 LAMC1

Column: Table_1.docx-0-LAMC2
Caption: repositories. The names of the repository/repositories and accession number(s) can be found in the article/**Supplementary Material**  Click here for additional data file
Genes (24): LAMC3 MAP2K1 MAPK1 MAPK10 MAPK3 MAPK8 MAPK9 MET MYL10 MYL11 MYL12A MYL12B MYL2 MYL5 MYL7 MYL9 MYLK MYLK2 MYLK3 PAK1 PAK2 PAK3 PAK4 PAK5

Column: Table_1.docx-0-PAK6
Caption: repositories. The names of the repository/repositories and accession number(s) can be found in the article/**Supplementary Material**  Click here for additional data file
Genes (24): PARVA PARVB PARVG PDGFA PDGFB PDGFC PDGFD PDGFRA PDGFRB PDPK1 PGF PIK3CA PIK3CB PIK3CD PIK3CG PIK3R1 PIK3R2 PIK3R3 PIK3R5 PIP5K1C PPP1CA PPP1CB PPP1CC PPP1R12A

Column: Table_1.docx-0-PRKCA
Caption: repositories. The names of the repository/repositories and accession number(s) can be found in the article/**Supplementary Material**  Click here for additional data file
Genes (24): PRKCB PRKCG PTEN PTK2 PXN RAC1 RAC2 RAC3 RAF1 RAP1A RAP1B RAPGEF1 RASGRF1 RELN RHOA ROCK1 ROCK2 SHC1 SHC2 SHC3 SHC4 SOS1 SOS2 SPP1

Column: Table_1.docx-0-SRC
Caption: repositories. The names of the repository/repositories and accession number(s) can be found in the article/**Supplementary Material**  Click here for additional data file
Genes (23): THBS1 THBS2 THBS3 THBS4 TLN1 TLN2 TNC TNN TNR TNXB VASP VAV1 VAV2 VAV3 VCL VEGFA VEGFB VEGFC VEGFD VTN VWF XIAP ZYX
